Paper: PMC7564749
Source: Rummagene, which extracts columns of genes from supplementary tables. Genes are given as human symbols even where the study used another organism, and not in the table's order.

Column: vaccines-08-00399.nxml--Group
Caption: 125 PFU immunity, the rMDV and Rispens protection indexes were 77.78% and 66.67%, respectively (**Table 7**)  Table of the immune protection indexLesionG1G2G3G4G5G6GC
Genes (6): BAG6, C6orf47, PRB3, GC, GPANK1, CLIC1
